Gene lists read by software from the paper's tables and supplementary files (Rummagene). Names were converted to human gene symbols, whatever the organism studied; row order is not kept.

Genes (18): CD19 CD274 CD33 CD34 CD44 CD47 CD52 CLEC12A CSF3R CXCR4 DPP4 FCER2 FLT3 IL3RA KIT NCAM1 PROM1 TNFRSF8
Column: ijms-20-04233.nxml--CD
Caption: antigen, CD47 (integrin associated protein = IAP) and CD123 (interleukin-3 receptor alpha-chain = IL-3RA) (**Table 1**)  Expression of potential therapeutic targets on CD34+/CD38– and CD34+/CD38+ cells in acute myeloid leukemia (AML) and chronic myeloid leukemia (CML) and comparison to stem cells in normal bone marrow (NBM) *AMLCD34+/CD38+CD19CD20CD23CD25CD26CD30CD33CD44CD47CD52CD56CD114CD117CD123CD133CD135CD184CD274CD371n.c.

Paper: PMC6747233
